Paper: PMC4096025
Gene lists read by software from the paper's tables and supplementary files (Rummagene). Names were converted to human gene symbols, whatever the organism studied; row order is not kept.

Column: can-8-441.nxml--Antigen
Caption: **Table 3**  Monoclonal antibodies used in clinical practiceVEGFEGFRERBB2RANKLCD20CD52Proteosome inhibitorCD30CTLA4
Genes (7): CTLA4 TNFRSF8 ERBB2 VEGFA EGFR CD52 TNFSF11
